Gene lists read by software from the paper's tables and supplementary files (Rummagene). Names were converted to human gene symbols, whatever the organism studied; row order is not kept.

Genes (456): SRSF8 XRCC5 MSH3 KIF18B DTX2 MTF2 GAPDH BLM PRPF31 RBM39 NOC4L GTF2F1 MKX SMCHD1 SMARCAD1 GPD1 KMT5B HMGN3 GIPC1 IK NELFA PRRX1 FOXC1 RPS4X HDGFL2 MAP7 C8orf33 CFDP1 MEPCE INCENP PPHLN1 PDCD4 SURF2 HCFC2 NAT10 GART GTF3C5 CHD8 NPM1 AVPI1 CDK2AP1 PHF19 SH2D4A HNRNPLL MECOM SLTM TCOF1 KDM1B TRPS1 YLPM1 MAPRE1 CRTC3 RPS10 PHC2 TRIM28 EIF4H ZNF512B FGF2 SPAST PHC1 CBX4 PCMT1 CUX1 PIWIL1 SCNM1 ALYREF ZNF33A C1orf87 RIF1 HOXC10 CALD1 KLF5 THAP4 SIRAL1 NQO1 MACIR HMGN1 USP37 RRP36 MYBBP1A SYT8 HMGB1 RPL32 PDIA3 SNW1 ZFP37 ZMYND8 CWC22 CCDC152 MUS81 SPATS2L TAGLN TASOR DHX36 JADE3 TCF19 FAM133B RBM6 H1-2 RBM3 MAP7D1 LIG3 CDK13 ACTR8 KIAA1143 POP1 NCBP3 RFC1 ENSA AFF4 MBD2 TOP2A RBM28 ZBED5 ZSCAN29 NUMA1 PPP1CA CAVIN1 BAZ1B YY1 NSD2 USP1 RPL31 PHF1 IWS1 ZNF219 STMN1 NOLC1 ORC2 ARHGAP11A ZNF787 PSRC1 ZSCAN32 LRRC41 KLF16 C5orf24 HNRNPUL2 NOP9 PNRC1 VIRMA NOP53 RAVER1 DDX39A NSRP1 ELF2 KIF20A MKI67 TSHZ2 MDC1 REPIN1 ZNF808 RPL8 CHD3 ZBTB12 GPATCH4 SZRD1 SRSF2 ZCCHC7 CEBPB GTF2E2 HIRIP3 CACNB4 CHAMP1 RPL13 HMGB2 UHRF1 DDX50 PDS5A TTF1 CHD2 NOP16 CHLSN BUD23 MAP7D3 IKZF5 DHX38 BZW1 CSNK1D YAF2 EXOSC10 POLA1 NEIL1 DCAF13 PAK1IP1 BRD3 BARD1 WDR74 CGGBP1 ORC1 SECISBP2L HP1BP3 H1-4 TRMT13 PPME1 POLD3 MSH6 RRP1 WDR47 MAX FBXL6 ALKBH3 MARF1 POLA2 ELL POLR1G BCLAF1 RTF1 RRS1 PRR12 RNASEH2B SERBP1 GTSE1 GNL2 MLLT3 KMT2A HASPIN SPTY2D1 TUBG1 MITD1 GAGE1 CHD9 HNRNPA1 PRKRIP1 PNKP ZNF276 NHEJ1 APTX KDM2B COBL CWC27 ZNF770 ZNF687 GNL1 FOSL2 PRRC2A RCC2 PARG BDKRB2 PCNP NEMP1 KLF13 GON4L ALKBH5 TAF9 CHD1 NTHL1 TIMELESS RAD17 HLTF PABPN1 MOCS1 RBM27 TAF15 PYROXD1 PRPF38B ZNF638 HSPA8 MAGT1 TOPBP1 TRIP12 UBE2T MECP2 RFX5 RPL19 CHAF1A IRF2BP2 RBIS SRFBP1 GATAD2A DAB2 RPL27A DDX5 GRIPAP1 NOSIP ECT2 PROSER2 CTCF CDKN2AIP HMGN5 NFIA HMGN2 POLDIP3 PAX6 HOXB4 AHCTF1 DNTTIP2 PDAP1 CBX2 NIPBL ZNF217 SUPT16H CBX6 RPL17 PDLIM7 DIDO1 RBMX DDX3X MCM10 ZNF512 GNL3L BRD2 RBM33 MAP2K3 SARNP LSM14B PARP1 XRCC1 XPC RPL24 TMPO LHX9 ZNF384 KHDRBS1 NR2E1 EHMT1 REXO4 MYH15 LGALS1 FBXL19 ZC3H8 MGMT METTL2A OGFR CCDC86 MPG HNRNPAB HNRNPD TICRR ZRANB2 NUSAP1 BAZ1A RFC4 ATXN7L3 FOXC2 SRBD1 PBRM1 CCNT1 TIGD2 ZNF646 MTA2 BAZ2B DDX24 TENT4B XPA ZNF174 HSPA5 ZNF146 HMGA1 PDE12 KDM2A HSPD1 WIZ MBD4 ZC3H3 DVL2 DDX31 HCFC1 XRN2 RPL36AL TRIM22 DHX33 WDR87 SAMD1 JRKL CKAP2L MORC2 KIF22 SQSTM1 DTL GPATCH11 KNOP1 ZBED6 ADNP GNL3 MYO5A RRP15 RRP1B ZNF556 NFIC FANCI RBMX2 LMNA TOP1 JRK GTF3C2 SREK1IP1 CBX8 SMNDC1 DDX54 ZNF766 CXXC5 HNRNPR RNF216 NUP153 ASPM ZNF614 RAD54B SETD2 TPX2 DHX40 PRRC2C PPAN ZNF644 SENP3 RAI1 P4HB NIFK CENPF PRC1 RPS6KA4 CENPV BCORL1 ZNF615 FUS CHD1L RECQL TCF7L2 THYN1 RPS25 FAM76B PDS5B AURKA MAZ RECQL5 PPP1CB RPS3A ALX1 PRKDC HNRNPA3 PIMREG UBN1 MORF4L2 NFATC2IP HNRNPU H1-0 OXR1 ZCRB1 MRPL9 CDCA8 SPIN1 C1orf174 TBC1D5 RPS27A ZNF281 ZNF629 FRG1 DEK SAFB UTP23 XRCC6 CDCA7L DPF2 ASPH PHF10 SCAF11 SERF2
Column: elife-98152-supp6.xlsx-PARylated-Unnamed_1

Genes (800): CKAP2L CRTC3 EEF1D UBE2N SCAF11 DDX50 DDX24 RPL11 GNL1 ZFP91 EXOSC1 KIF2A KIF20A SREK1IP1 MRE11 CHAMP1 SECISBP2L NOP53 GPATCH4 CALD1 PPHLN1 GRIPAP1 PRPF38B BAZ2B TOPBP1 RPL17 ENSA ZBED6 U2AF2 PPP1R12A BRIX1 PAK4 ECT2 PACSIN3 VIRMA FIP1L1 CBX1 REPIN1 NXF1 EEF1G SPATS2L NFX1 YLPM1 LEO1 RRP1 HNRNPA2B1 NSRP1 DHX36 ANXA2 PQBP1 S100A16 PARP2 OVCA2 TNFAIP2 TIMM8A RPS6KA4 TCEA1 CHD1L PLCD3 PYROXD1 HNRNPA0 SRRM2 OXR1 WIZ MAX PGK1 NSUN5 RSRC2 SRRT MITD1 NOP9 EIF5B EPS8L3 PPIB CFDP1 VRK1 POP7 LSM14B SERF2 CBX6 CWC22 SRP14 NACA TENT4B AHCTF1 PDCD4 KIF2C HMMR MRPL12 ELL PSMA7 DCAF13 POLR3F RPS20 MOCS1 EIF2A KLF13 RNASEH2B RPL32 MAP7D1 H1-0 GTF2F1 PPME1 BCORL1 CDCA8 BAZ1A TTF1 PAWR YARS1 RFC4 SETD2 RBM26 GTF2B POLA1 SMARCE1 FAM76B IRF2BP2 G3BP1 PRKRIP1 GPKOW ZNF281 ZC3H15 EIF1AY PAK1IP1 RRP15 ZNF646 RNASEH2A TASOR NBR1 TIMELESS NOC4L PARG APTX SRSF8 RPS25 POLDIP3 RBM27 SPIN1 PHF1 YBX1 MBD2 WDR74 RBM6 ACIN1 MFAP1 DHX33 SNRPB2 HNRNPAB CC2D1A CWC27 TRPS1 BAG1 NIP7 SMARCAD1 ABCF1 OGFR NSD2 TRMT2A PCNA TXLNA LHX9 DPF2 DDX39B ALX1 ELAVL1 PACSIN2 TCOF1 RPS18 KLF5 MDH2 CSNK1E ZNF276 PDIA3 CSTF2 NUSAP1 GATAD2A ZNF146 HSPA5 SP100 BRD3 ZSCAN32 SNW1 ASPM MCAT SEC63 DRAP1 TSR1 USP37 FOSL2 MKX DDX56 BAIAP2L1 SQSTM1 RBBP7 ZNF787 CEP55 PNKP RBMX2 NHEJ1 C9orf78 MRRF MBD4 CHLSN H1-2 HMGB1 RPLP1 ANXA1 MLLT3 RPL19 ASPH ZCRB1 TUBA1C WDR47 RPL13 MEPCE HNRNPL CHD3 MDH1 C1orf87 SSBP1 TRIP12 NUCLEOLIN PBRM1 DNAJC8 THYN1 TLK2 NUP153 REXO4 ILF2 RPL22 ARHGAP11A TSHZ2 MSH6 ZGPAT C1orf35 SPTY2D1 HNRNPU KMT2A SERBP1 HASPIN SMCHD1 RBM28 MAP7 KNOP1 ZNF598 SLTM BSN ZNF556 MUS81 GTF2I TUBG1 GNL2 PPP1CB HSPD1 CDK13 TCF19 LUC7L3 BUB3 MYH15 TOP2A SKP1 S100PBP MYBBP1A PHF21A FAM133B CGGBP1 NQO1 SRSF11 PRKDC ZNF808 RPL6 RBMXL2 RNF216 TPX2 JUND FANCI PLCB3 SND1 GTSE1 LUC7L ZNF770 TRIR TUBB4A RBM33 XPC HNRNPA3 DHX16 CDK12 DDX49 SIRAL1 MORF4L2 RBM39 ZNF706 DDX17 FOXC1 LRRC41 SH3KBP1 CBX8 KIF18B ZBED5 ARL6IP4 PPIA ZMYND8 USP3 MAP2K3 HOXC10 KIF22 MZT2B SON CCT8 PYCR1 TP53RK CUX1 DYNC1H1 CBX4 MRTO4 NELFE KDM1B PDS5A PRRC2C HSPA8 SYNCRIP GIPC1 HMG20B PSMC3IP ZNF672 RRP1B MND1 IBA57 RCC2 PUS1 C1orf174 EXOSC10 APEX1 PCNP HNRNPK GART AURKA ZNF384 HSPA1A HDGFL2 KMT5B ANXA3 XRN2 EWSR1 ELOC DNAJC2 PNRC1 GON4L THOC3 CHD8 NOLC1 SBDS KPNA2 PRRC2A FBXL6 ANKZF1 CPNE3 UHRF1 RTCA RAD17 METTL2A RECQL CDKN2AIP ZCCHC7 ZBTB12 CBX2 ZNF512B SENP3 ERI1 PSRC1 HMCES PHF10 IWS1 DDX54 KDM2B NSUN2 PDAP1 NTHL1 RBM3 MAPRE1 PHC1 DNTTIP2 COBL WDR87 USP1 ELOA GAGE1 DIDO1 RTF2 JUNB WBP11 BZW1 XPA RPSA YY1 JADE3 MACIR BCL7C AHNAK RPS26 EIF5A2 TCEA2 TAGLN RBM15 POLR1C RPL8 CACNB4 RAD54B IK SELENOH UBB PDLIM7 MCTS1 MEF2D BTF3 DNAJC9 RNPS1 SCNM1 TOP1 CHD1 HDLBP RPL36AL RAVER1 SRRM1 H1-5 SPOUT1 ELF2 PCMT1 HMGN3 CDCA7L ALKBH3 KIAA1143 DTL PRPF3 KIFC1 XRCC1 U2AF1 FAM76A NME1 NSMCE3 ZNF217 NUMA1 MAGT1 EIF2S1 NOSIP ZSCAN29 RPS27A RRP8 RPL27A SUPT16H KDM2A ZNF629 CCNT1 DDX3X NONO LMNA CLPB CDK9 MATR3 GSTK1 C8orf33 CHD2 CCDC152 NEMP1 RPS6 NSMCE1 BANF1 H2AC18 TRMT10C HMGA1 NAT10 MECOM RPL23A RPP25 GNL3 MAZ SAP30L HDGF DDX39A HNRNPA1 THRAP3 CHD9 BLM RELN C11orf58 MECP2 RFX5 PPP1CA TIGD2 PIN4 HMGB3 POLA2 METAP1 ATXN7L3 SAFB2 SURF2 GTF2E2 TENM4 MSH3 NUCKS1 HELLS SNRPD3 PKM RPS10 SF3B2 AVPI1 HP1BP3 GTF2E1 SART1 DAB2 DR1 POP1 EEF1A1 XRCC6 SH2D4A PAX6 XRCC5 H2BC18 RRBP1 STMN1 FGF2 SMC2 CENPF NELFA FOXC2 ORC1 GPX4 PIMREG DTD1 CHAF1A MAP7D3 ZNF614 CBX3 TGIF1 ALB POLR1G DTX2 CAVIN1 P4HB ANXA5 UPF3B ANXA4 DHX40 YAF2 DDX5 RNMT ZNF687 GPATCH11 LSM14A CMAS IKZF5 AFF4 EBNA1BP2 RAD21 CPSF6 CTNNA1 MTHFD1 NEIL1 SNRPF GTF3C2 BAZ1B RPL31 PRR12 EIF2S2 MYO5A TRMT112 HOXB4 ATF1 SRP68 RTCB GATAD2B TOMM34 PUF60 TBC1D5 POLD3 YBX3 INCENP FIZ1 SET SRFBP1 NOP16 TSLIG3B EEF1B2 SZRD1 DEK HARS1 C5orf24 PDE12 RBIS LENG1 MPG ZFP37 RRP36 KHDRBS1 ADNP CTCF KLF16 MARF1 PHF6 MGMT NOL4 C19orf53 SNRPA1 GPD1 EIF2AK2 HSD17B8 ANXA6 CIRBP SAMD1 RTF1 NFATC2IP BUD23 DLG3 ZNF33A ZNF638 ALDOA CXXC5 DVL2 CWF19L1 BRD4 PPP1R12C PPP1R13B NOP2 ZRANB2 HMGN5 MRPS28 SARNP CDK2AP1 MTF2 NPM1 JRK DDX6 PARP1 TRMT13 ZNF644 PFDN2 CCDC124 MORC2 CREB1 PIWIL1 BARD1 ALKBH5 TOP2B NCBP3 CEBPB GTF2F2 HLTF PDS5B CCDC86 H1-4 BASP1 RFC1 SMNDC1 ZNF512 CAMK2G NR2E1 ARRDC1 MRPL49 EHMT1 ACTB TMA16 HMGN2 SMC3 PRPF31 SSRP1 EIF4H PCBP1 ACTR8 JRKL HMGN1 CENPV NFIC THAP4 PA2G4 SPAST TRIM22 CDK1 MDC1 CSNK1D MZT2A SHMT1 RIF1 PPAN HMGB2 RAI1 ZC3H3 GNL3L NIFK BRD2 STX10 PRRX1 CWC15 GAPDH HNRNPUL2 S100A13 PROSER2 GTF3C5 SPATS2 NAA30 LIG3 RPS3A PYM1 SAFB DDX23 TRIM28 CENATAC CDC73 MTA2 GSK3B HNRNPD KSR1 BCLAF1 TXLNG HCFC1 ZNF174 SRSF2 NFIA TCERG1 BDKRB2 LGALS1 PRP4K MKI67 HBS1L RRS1 ZNF615 DDX47 SRBD1 FUS UBN1 HAP1 DNMT1 PRPF19 RECQL5 MRPL9 DHX38 RBM25 LRRC47 SYT8 RFC2 RCC1 SAP30BP PABPN1 UBTF RPL24 HIRIP3 MAP4 EIF4B RPS4X MCM10 TAF9 FRG1 GTPBP1 RBMX HCFC2 DTX3L DDX31 HSD17B10 ORC2 DUS1L PHC2 TADA3 WARS2 CSRP1 HNRNPLL PHF19 TMPO PSIP1 ZNF219 FBXL19 TUBB4B PRC1 NTPCR PAF1 NIPBL ZC3H8 HNRNPR TCF7L2 TSLIG3A TRPT1 TJP2 DDX21 NCAPH SNRNP70 TICRR LUC7L2 SRP54 DDX46 ILK ZNF766 CDC5L PCBP2 DHX37 TCP1 UBE2T ALYREF FEN1 UTP23 THAP11 TAF15
Column: elife-98152-supp6.xlsx-PARylated-All_PARylated_proteins_1; elife-98152-supp9.xlsx-MO_PAR_PARy-Unnamed_1

Genes (793): RTCB CHD4 EIF3H TECR SMARCD2 RFC5 SRRM1 KIF14 RTCA PDCD5 RNF213 CSNK1D EIF5AL1 SPAST SNRPF TPT1 UHRF1 RBM26 ATP6V1A SMC6 ETF1 TAF15 KIF27 DIP2B MCM5 HMGN5 CCT5 EIF4A3 IQGAP1 NONO CCZ1 MSH2 NARF CAMK2B NCBP1 TRIP13 G3BP2 RAD50 HNRNPH3 DDX46 BLVRB G3BP1 SMARCA5 LRRC40 COPG1 RNMT VCP NUMA1 TRIP12 FKBP4 LRRC41 CLUH PIK3C2B IPO7 CAMK2D PSMD2 PARN TSLIG3A MPG CAB39 EIF5A PRPS1L1 ZNHIT6 CHMP1B RBM12B PPIA GTF2I PRRC2A CORO1C YEATS2 PRPF40A THUMPD2 HMGB1 PABPN1 HDLBP HNRNPCL2 EIF3D COLGALT1 PBRM1 CSNK2A3 ARID1A PUS1 ILF2 ADAR HNRNPC PRKDC KIF20B ELP1 IMPDH2 CLTC MCM3 SP3 RPS4Y2 PRMT1 RECQL CCT3 EIF3L PDCD10 OGFR DGKA NAT10 HSPH1 DIAPH1 LRPAP1 CSNK1A1 CHTOP ACSL1 STIP1 FOXK1 MICALL1 SMC1A GRIPAP1 ARHGEF1 EXOSC8 KHDRBS1 PGK1 DNMT1 PPIL4 DDX19A SLFN5 POP1 VPS52 DDX42 RPP25 DHX36 ADSL KATNA1 HNRNPA1 FAM50A KIF4A PDE8B PFKL DHX40 EPRS1 GSPT1 PRIM2 KIF15 CMTR1 LSM7 XRN2 PALLD EIF5A2 MVK FOXA1 PIP4K2C AP2B1 NPM1 NAXE RNF25 IDE NELFE BTAF1 SKIC2 NAA10 DDX39A RWDD2B PTP4A1 DENND4C EIF3E AP1B1 HNRNPR EDC3 ACTR5 SP1 INPPL1 COASY MTHFSD PABPC1 MED15 CHAF1B AP3D1 SLTM CPSF6 NUB1 SAMD9 DDX47 HNRNPA3 SNRPN GTF2B FEN1 SF3A1 YWHAZ PRPF6 CIAO3 POLR2B TARDBP SF3B2 PA2G4 NARS1 TMPO LSM6 LMNA HNRNPA2B1 R3HCC1 CTPS1 PAPOLA PABPC3 ECPAS MAP4 FLNA LSM14A UMPS DTYMK PDS5A U2SURP PNN DSTYK HNRNPM USP48 MTREX KLC2 TANC1 HNRNPCL4 NR3C1 LSM2 SMARCC1 SNRPA1 GSK3B SRSF9 NCAPH COPS3 KPNB1 SERBP1 IFIT1 KRT8 UPF1 IFIT2 FANCI GSK3A NPEPL1 HUWE1 YTHDC1 PTP4A2 HELLS STAG1 SRP54 POLR3D HSPA4 AKAP8 PATL1 ELAVL1 HMGB2 PAPSS2 CIRBP MAP2K3 RBM39 ERC1 CPT2 HNRNPK PFKFB2 TUBB4B PRPS1 VCL KIF7 NCAPG MKRN2 USP10 SP4 EIF3A DISC1 PRRC2C SH3PXD2B DHX16 DNM2 UBE2NL HNRNPUL1 RPUSD2 PTK2 PSPC1 PRPF8 EIF4G1 KLC1 RO60 RFC2 CHD1L SHOC2 RFC4 LIG3 POLD2 ACSL3 RDX CCAR2 FPGS SNRNP70 ALYREF DTL DHX8 STAG2 WAPL DIP2A PDIA3 PKM DEK PRKAA1 TCERG1 DNM1L YTHDC2 CDK4 XRCC1 BIVM COPS5 WDR33 TRRAP ATR BCCIP TDP2 SAFB2 GPI ERCC3 ELAC2 DHX15 DNAJA1 POLR2A TRIM25 COPS6 UBAP2L HDGF APEX1 EIF4A1 RABGEF1 LDHA IP6K1 PLS3 HNRNPA0 CDC5L MPLKIP DDX39B DDB2 GCN1 MYH9 FUBP1 SARNP C11orf68 RAN KDM1A SNW1 TTI1 PARG BZW1 EPPK1 EIF4B GTF3C3 CHORDC1 HEBP1 NXF1 USP7 PANK4 MDH1 ATIC NIBAN2 ZBED1 XRCC5 SP2 CDK16 TARS1 DPH1 RPS6KA1 SQSTM1 CHTF18 HK2 USP14 RBBP4 PFKM CUL4A RTF1 AVEN FBXL18 MSN SLIRP DDX17 MBD2 EEF1G IK KTI12 SEC31A ACTR3 ATXN2L LIMCH1 RBM12 GPKOW UBE2I HNRNPD LRPPRC UBE2N CNP PFKP TUT7 DHX29 AKAP8L EZR CCT4 TPR PNKP NUSAP1 KCNAB2 KCNAB1 UHRF2 S100A13 ABCF2 RBM6 TRIM28 IDH1 GTF3C1 PABPC4 CSNK2A1 U2AF2 NEK7 HSPA8 CACYBP CWF19L1 EFTUD2 OARD1 RPP30 AURKA CCT6A FOCAD HNRNPAB SF3B1 HNRNPA1L2 MTR MVP RPA1 CTPS2 KIF21B FSCN1 CNN2 EMG1 CHAMP1 CDC42BPB CUL1 CDK1 ERCC5 MTHFD1 NCAPG2 ACLY SMC3 NOSIP GEMIN5 QTRT1 CHD8 CLPB PSMA1 TXLNG NF1 SERPINB5 CSDE1 THRAP3 SMARCC2 METTL2B HSP90AA1 RBM22 SP9 RCC1 RRM1 SNUPN MRE11 CDKN2AIP DUS3L SMC2 IRS2 GAPDH CTNNA1 UBA1 SNRPB ACAT2 TUT4 TUBA4A SFPQ TEX30 FARSB OGG1 IPO5 PRPS2 RANBP2 DIS3 UBE2M RPSA2 RREB1 XRN1 DNA2 DDX3X TCEAL4 CAPRIN1 MSH6 CTNND1 DDX6 ACSL4 CCAR1 POLR3B ELP3 ROCK2 MED23 HSP90AB1 LUC7L ABCD3 ZNF638 NUDT21 GTPBP1 CYFIP1 HMGB3 KPNA6 KIF1B TNPO1 MOB1A PUS7L TEAD4 CDC37 GLUD1 POLR1B KIF2C POLD1 RPS26 ZC3H14 KIF20A CAD SHC1 MOB1B EIF3CL WDHD1 DDX41 SAFB SOAT1 SP6 SRSF2 API5 MDN1 RPS14 TEAD1 GTF3C4 KDM2A POU2F1 TSNAX SNRNP200 NSUN2 VPS33B TSLIG3B CHERP PLPBP RBM47 YARS1 GPD1L MAGED2 KIF23 XPO5 TEAD2 CAST PARP1 DDX3Y RPTOR PRPSAP2 TUBB FASN SRRM2 NPLOC4 AHNAK UPP1 PKN2 SWAP70 SETD3 RBM3 DHX34 HLTF ACADVL RPSA EEF1A1 DYNC1H1 NKAP SNX2 CSNK2A2 RBM14 RAMAC CDK9 TSEN34 ILF3 KPNA2 SMARCA2 LRRC47 DDX19B KIF21A VASP LDHB HNRNPCL3 ABCF1 CFAP298 POLR3A UBLCP1 SF3B3 FASTKD4 PFKFB3 HARS1 TOE1 FERMT2 EIF4G2 POU2F3 HNRNPCL1 TCEA1 CDC45 EEF1D RPS20 DIAPH3 PCBP2 SF1 EIF3C RNASEH2A RBMX HSP90B1 GLO1 PYCR3 CUL3 CCT2 ORC4 METTL2A MAP2K7 SMARCE1 DCAKD USP9X NAP1L1 POLE AQR STRAP PAK4 CHEK1 STXBP1 LSM4 DIS3L2 SUPT5H SUB1 POLR1A ZFR GATAD2B PDS5B MPP7 DDX5 GART ACTL6B STK38 NELFA ZNF207 IARS1 PAPOLB PUM1 SP8 EIF2S2 SND1 ACTL6A PTPN12 TRIO HNRNPU SMCHD1 SMARCA4 CCZ1B BLM PPAT RARS1 SPHK1 RPS2 SHMT1 FN3KRP PLK1 TXLNA EIF3G ERI3 CPSF7 BLVRA PLCB3 EEF2 U2AF1 NSRP1 PDCD6IP YWHAE VAT1 CNOT12 SRSF3 CAND1 POLA1 MOCOS BCLAF1 TKT ZC3H18 TEAD3 HADHA RPA2 CAMK2G CC2D1A SMC4 CCT7 EIF2S1 FUS NUCLEOLIN EXOSC7 INTS3 MCTS1 PCNA RPS3 PUF60 LARP1 DLG3 ATM S100A16 IPPK TANGO6 CUL2 MAPK1 TSN HNRNPH1 CKB RFC3 DAZAP1 PRMT3 KIF5B VIM CKAP5 DDX1 HMGA1 WNK1 PCIF1 SMARCB1 DBR1 DHX9 PRPSAP1 PSAT1 ABCF3 RNF20 ZNHIT2 SRRT TLN1 RPL10 ZNFX1 MATR3 NAA15 CYFIP2 SBNO1 TRMT1 DHX38 MYPN YWHAQ PTBP1 ABCE1 XRCC6 CSE1L XPO1 PPP1R10 MCM7 ARPC1B ILK EIF2S3B LMO7 IWS1 LUC7L2 EIF2S3 NUP188 DTX2 CSNK1E EIF4H HNRNPL ZNF326 HNRNPLL ACO1 SBDS ZC3HAV1 GTF3C5 EIF4A2 RAB35 BUD23 NBN MCM4 DBI CCNB1 RPL10L RBBP7 TCP1 NAP1L4 NKRF CUX1 HELZ2 PSIP1 EWSR1 EXOSC6 BZW2 GLUD2 WIZ AK1 NCAPD2 POGK HMCES PRKAA2 CMPK1 USP9Y AK2 SMARCAD1 GDI2 TIAL1 HBS1L
Column: elife-98152-supp6.xlsx-PAR_Binders-All_PAR_binders; elife-98152-supp9.xlsx-MO_PAR_PARy-lists_of

Genes (318): SNRPA1 HSPA5 PABPC1 SMC3 HSPA4 RPS4X RPS20 FIP1L1 GNL2 ZNF326 DDX24 NCBP1 GTPBP1 EIF3H RBM26 CLTC SSBP1 CKAP5 HP1BP3 SMC4 NUCLEOLIN EIF3L RPL31 PSIP1 HNRNPR YWHAQ DDX23 RPL23A SCAF11 MAP4 SRSF9 RPL10 ZNF207 CCT8 MAGED2 H1-4 G3BP2 SSRP1 PABPN1 RBM28 CSDE1 HSPD1 RRP15 XRN2 ALYREF ACLY CPSF7 HNRNPA0 HNRNPK GTF2F1 LRPPRC PYCR1 PSPC1 MCAT DDX6 YBX3 PRRC2C RAN SMARCA5 SF3B1 SRRT EIF2S1 EIF2S2 SNW1 SUPT5H SF3B3 PLS3 PTBP1 EEF1D TCP1 TOP1 U2SURP HNRNPA1 PSMD2 SRRM2 RTCB SRP14 RPL27A SYNCRIP EIF3C PRPS1 HNRNPH3 CDC5L NACA NAP1L1 DDX1 PRPF31 ACTB CAPRIN1 BUB3 HNRNPAB MRPS28 ACIN1 RANBP2 POLR1C HNRNPC SF3B2 NOLC1 EEF2 TUBB4B XRCC5 HNRNPA2B1 HNRNPUL2 SRRM1 SFPQ MCM5 EBNA1BP2 RRP1B CPSF6 CCT4 RPL22 EEF1G HNRNPA3 PCBP2 HSD17B10 CTPS1 RPL6 HSPA1A BCLAF1 SNRPF C8orf33 POLR3A PRPF8 SMC2 MFAP1 G3BP1 DHX15 DDX17 HNRNPH1 YWHAE PRPF3 NOP2 RBM39 NPM1 EIF5B CSNK1E EIF4A1 RRP1 EIF3E RBBP4 DDX3X LUC7L PRRC2A STRAP IQGAP1 CPNE3 YWHAZ EIF2A POLR1A RPL17 POLR2B SEC63 RPS3A NONO ZC3HAV1 CSNK2A1 DDX21 EIF4B RBMX SNRPN ADAR KPNA2 ILF2 USP7 HADHA SND1 SMARCA4 CHTOP MAPK1 PRPF19 SF3A1 MDN1 HUWE1 TRIM28 GTF3C3 DDX54 RCC2 CDK4 PRKDC RARS1 CTCF SMC1A EPRS1 GEMIN5 DYNC1H1 EFTUD2 RBBP7 RRS1 GLUD1 SNRNP70 KHDRBS1 DDX47 TNPO1 RPL13 U2AF2 HSPA8 DHX8 GTF3C4 RPS25 YBX1 RPSA NUMA1 RPS14 DEK ILF3 CCT3 RFC4 EEF1B2 GTF3C5 LARP1 ABCF1 CSE1L MRTO4 UBA1 EIF3G HNRNPD FASN USP9X DDX31 ELAVL1 VCP DDX5 NAT10 EXOSC1 IK HNRNPUL1 ABCF2 LUC7L2 TCOF1 XRCC6 MCM3 PABPC4 DHX29 DHX37 IPO7 ZFR FLNA EIF2S3 PARP1 RPL19 CHD4 TSR1 PPAN USP10 DHX9 RFC1 PNN EIF4A3 GNL3 NOP16 CAD WBP11 FARSB GTF2I H1-2 CCT7 PDS5B DDX50 RBM14 TMPO CCT6A HSPH1 POLDIP3 HNRNPM POLR2A RRBP1 UPF1 EIF3D GTF3C1 SART1 EIF3A NKRF SET THRAP3 RPL8 DDX41 SRSF3 H1-0 RPS3 RPL24 CSNK2A2 RPS18 RPS6 NSUN2 SUPT16H RPS10 MYH9 RFC2 RPS27A LUC7L3 RPS26 RPS2 IMPDH2 CCT2 HNRNPL PRMT1 NME1 ATXN2L PRPF6 HNRNPU MSH6 PHF6 ZC3H18 EIF4G1 YTHDC2 SNRNP200 POP1 PUF60 RPL32 RPL11 DHX36 MATR3 SRSF2 NUDT21 CAND1 TSLIG3A UPF3B MYBBP1A
Column: elife-98152-supp6.xlsx-Summary-PARYlated_PAR_binders

Genes (187): RPS23 DDX17 MRPS5 HNRNPA0 HNRNPAB HNRNPC SHFL CELF1 SERBP1 RPS3 RPL4 NUCLEOLIN PTBP3 FBL DDX5 ZC3HAV1 FUBP1 RBMS1 SSBP1 KHDRBS1 HNRNPK RBM14 RPL17 SYNCRIP RPL11 RBM3 EIF4H DAZAP1 CKAP4 SFPQ SAFB2 MRPL23 EEF2 QKI RPS26 RPS27 RPS17 ALYREF SLIRP RPL13 SRSF1 EZR RPL23A GRSF1 RPS11 PPP1CB MRPL4 PABPC4 MRPL13 RPS14 SRSF5 RPL24 MRPS7 MRPS18A HDLBP YBX1 KHSRP FUBP3 MRPL28 HNRNPA1L2 EIF3D RPS5 HNRNPA1 TARDBP YBX3 MOV10 TIAL1 ATXN2L FAU RPL23 HNRNPH1 HNRNPDL RBMXL2 RPS9 ILF3 DDX3Y RPS24 RPL8 RPL21 MYEF2 RPS4X NPM1 RPSA NONO FUS IGF2BP3 SND1 RPL31 MATR3 RPL26 RPL6 TAF15 MRPL27 G3BP1 CIRBP HNRNPUL1 PABPN1 POLDIP3 RSL1D1 MRPL2 CNBP HNRNPD PUF60 SF1 RPS20 RPL18A FAM120A PCBP2 RPS3A HNRNPU DHX30 GAPDH GADD45GIP1 RPUSD3 RPL5 MBNL1 RPS7 MRPL15 HSPB1 XRCC6 HNRNPR RBM47 DDX3X DHX9 SRSF6 RPL30 HNRNPM PUM1 HNRNPH3 RPL22L1 IGF2BP2 ILF2 PURA PARP12 RPL14 MRPL43 MBNL2 RALY PSPC1 RPL7A EWSR1 MRPL44 SRSF9 THRAP3 RTCB PABPC1 LRRC47 ELAVL1 PA2G4 PTBP1 PGK2 RPL3 MRPL11 HNRNPA3 RPL7 RPS6 FXR1 HNRNPUL2 TSLIG3A TRA2A SAFB RPL29 H2BC3 MAP4 RPL35 MRPL37 U2AF2 TRA2B G3BP2 RPL27A VIM SRSF3 CSDE1 SRSF7 EDF1 PCBP1 SRSF2 EIF4B RPL22 RPS2 MARS2 MRPL20 HNRNPA2B1 LRPPRC HNRNPL RPL28 RPS8
Column: elife-98152-supp6.xlsx-SARS-CoV-2-gene

Genes (209): RPL22 SRSF7 RPS11 RPL22L1 RPSA PPP1CB LSM14A PPIA CSDE1 RPS15 FAM120C CELF1 H2BC3 RPS4X RPS14 G3BP2 HNRNPA1L2 DDX3Y PSPC1 MRPL11 FUS ILF2 MOV10 RPL3 CHTOP HNRNPD HNRNPAB SRSF3 ATXN2L ATXN2 ALYREF RPS23 RPL21 CIRBP TRA2B YBX3 RTCB RPS3 RPL7A LRPPRC EIF4A1 UBAP2L PABPC4 RPS6 ELAVL1 MRPL27 RBMS2 DHX30 SF1 EIF4H EDF1 YBX1 MRPL43 TAF15 NUCLEOLIN EIF4G1 RPL30 RPL27A HNRNPC EIF4B MATR3 TSLIG3A RPL24 MRPS18A RPL5 PUM2 SRSF1 PARP12 BICC1 U2AF2 CRIP2 RPS17 SHFL RPS3A CNBP TARDBP NPM1 FMR1 SLIRP RPL19 MAP4 LARP1 PTBP1 RPS13 MSI1 RPL31 FUBP3 THRAP3 SSBP1 PTBP3 KHDRBS1 SAFB RBM3 HNRNPL RPS20 RBM14 VIM SYNCRIP FAU RPS7 RPS24 QKI HNRNPDL RPL26 RPL18A ZC3H7A LARP4 TIA1 DHX9 ILF3 RPL13 SPATS2 RPS26 RBMS1 PUM1 RBPMS KHSRP RPL14 ACLY RPL4 PCBP2 TUBB4B IGF2BP3 NUFIP2 RPL28 PGK2 SND1 MRPL2 DDX5 FXR2 HNRNPU DDX17 HELZ2 SFPQ HNRNPH1 HNRNPA1 RPL35 RPS2 TRIM25 MBNL1 RPL32 RPL8 CAPRIN1 MYH9 HNRNPR RALY FXR1 LARP4B RPL17 EIF3C PABPN1 HNRNPA2B1 TIAL1 H3C1 ENO1 EIF3G EZR SERBP1 MYEF2 MRPL13 SAFB2 PABPC1 SRSF2 RPL6 SQSTM1 GEMIN5 MRPS7 RBM47 UPF1 HNRNPM XRCC6 HNRNPK LRRC47 RPL7 HDLBP IGF2BP2 GAPDH UBAP2 HNRNPA3 EEF2 RPL23 RPS9 EIF3A FNDC3B ZC3HAV1 PFN1 NONO RPL29 PCBP1 HNRNPH3 RPS27 EWSR1 DAZAP1 HNRNPUL2 FAM120A FUBP1 PA2G4 MBNL2 PURB RPS8 EIF4G3 SRSF6 G3BP1 HNRNPA0 TRA2A EIF3D RPS5 DDX3X PURA
Column: elife-98152-supp6.xlsx-SARS-CoV-2-gene_1

Genes (146): ATXN2L RPS23 PABPN1 HNRNPH3 RBM14 RPS11 HNRNPH1 POLDIP3 DHX30 RPL28 ZC3HAV1 LARP1 RPL7A DHX9 XRCC6 EIF4B RPS5 MATR3 HNRNPD RPL6 HNRNPUL2 RPL8 RPL32 THRAP3 EEF2 TUBB4B RPL29 SRSF2 IGF2BP3 SFPQ RPS14 RPL17 FMR1 RPL26 RPL19 ILF3 RPS4X RPS27 NPM1 EIF3A RPL13 CKAP4 YBX1 RPL23 U2AF2 PABPC4 SRSF7 RPL30 KHDRBS1 RPS7 SRSF5 DDX5 RPS26 RPL21 RPL11 YBX3 MOV10 UPF1 RPS8 RPL14 HNRNPA3 EIF4G1 FXR2 RPSA LRPPRC HNRNPA0 SRSF3 CHTOP PSPC1 SRSF9 RPL23A G3BP1 HNRNPU TSLIG3A RTCB RPS2 NUCLEOLIN ILF2 RPS20 PCBP2 HNRNPUL1 RPS15 RPL27A DDX17 ELAVL1 CSDE1 SRSF6 MRPS7 MAP4 HNRNPL TRA2B RPS3 MRPL11 HNRNPK RPL7 RPL24 PTBP1 RPL18A SSBP1 FXR1 SYNCRIP GEMIN5 HNRNPDL ACLY HNRNPAB HNRNPR G3BP2 RPS6 SRSF1 EIF3C PUF60 SERBP1 EIF3D HNRNPM TRA2A LARP4 EIF4A1 HNRNPA2B1 RPL4 NUFIP2 RPS3A RPL22 RPL5 HNRNPC GRSF1 RPL35 MYH9 PABPC1 RPL31 RPS24 SND1 MRPS5 FBL EIF3G RPS13 PURA RPS9 RALY MRPL15 CAPRIN1 NONO ALYREF RSL1D1 DDX3X RPL3 HNRNPA1
Column: elife-98152-supp6.xlsx-SARS-CoV-2-SERBP1_SARS-CoV-2_interactors

Genes (598): KIF2A DHX16 HNRNPU STIP1 KDM5A ZNF609 SMARCAD1 ZNF281 ILF3 POLR2A AURKA SRFBP1 MSH2 ARID2 ABCF1 HCFC1 WDR36 THOC2 ZC3H14 TRIP12 KDM3B XPO5 FBL RBM14 FOSL2 WDR33 PTBP1 PWP2 WIZ CNOT12 DHX9 ZNF638 CDK9 PES1 CYFIP1 ESYT1 XRCC1 URB1 PPM1G DNAJC8 POLR1E CABIN1 LMNA HNRNPH2 SETX DDX18 RBFOX1 THRAP3 PPIL4 RBFOX2 SRSF6 NAF1 SART1 GPD2 CPNE3 FOXK2 RIF1 SCAF8 MYBBP1A NSD1 CHERP TFIP11 TRRAP MDC1 C9orf78 SRCAP USP11 TPR MCM3 PRRC2C SERBP1 ZNF185 QKI BAZ1A RRP9 RBM5 LIG3 DNMT1 VCP AHCTF1 DIDO1 ANP32A ITGB1 MSH6 ARID1A CALD1 DDX52 GTF3C2 SAP30BP MED1 RCC1 EP400 PML TRIP6 ZMYM3 IWS1 SNRPA TOE1 SMARCA2 C1orf35 GTF2H1 RBM17 FOXH1 SMARCC2 BPTF SCAF4 PAXBP1 MAGED2 EZR HNRNPL POLE CDK12 ZNF384 PPP1R10 PSPC1 CEBPZ RB1 ZC3H4 HNRNPD KMT2A LIG1 RAD50 RFX1 NOP56 JUNB EXOSC10 HNRNPF RNH1 SMARCE1 RBM15 JUN SRSF11 XPO1 API5 LASP1 TASOR2 GATAD2B ADAR HNRNPUL1 USP10 FXR1 PPP2R1A DDX42 CNN2 CDK11B ZEB1 ANLN ALKBH5 PDS5A PARN PRRC2A AFF4 KHSRP SEC24C NONO HTATSF1 BMS1 EMD KHDRBS1 MATR3 ELAVL1 CAPRIN1 YLPM1 SS18 SF3B1 FOXK1 DPF2 ZNF207 DDX50 RPL11 TCERG1 SF3B2 TARDBP MCM6 TCEA1 TEAD1 KDM2A USP36 U2AF1 DDX39A NOP58 GTF2I EP300 WDR3 RTF2 PCBP2 SLU7 ALYREF NFIC GMPS NFYC KIF20B MBNL1 HSPH1 CLSPN CHD3 BRD4 KNOP1 USP3 UBR5 RPS27A MAP1A NOP2 PELO HDGF TBL3 TOP1 UBB HEATR1 GTF3C5 EIF4G1 GTF3C1 SRSF2 EZHIP CELF1 HNRNPH1 TIAL1 YY1 SNX8 RAD18 RBM4B PDCD11 LUC7L2 SRSF3 HNRNPA2B1 TCP11L1 MAGEA4 TSR1 HNRNPK DEK PBRM1 CSNK2A1 ZFP91 SF3B4 PQBP1 NUCLEOLIN OGT TRA2B CPSF1 UHRF1 MTREX NBN USP7 ILF2 CREBBP DDX24 CNN3 DHX36 SMARCA1 PINX1 ANXA11 NELFA DDX1 USP9Y ZNF362 TJP1 LYAR SF3B3 DBNL RBM10 MAP1B RPRD2 AQR CPSF7 INTS13 URB2 DKC1 POLR1F UBA1 RBM12 PPIL2 BBX TRMT1L PPP2R2A CHD1 FLNB MCM7 DDX5 SLC4A1AP CKAP5 UBTF SUGP1 ZYX ZHX1 RECQL KIF23 RPS3A ZFHX3 NPM1 CHD4 DHX38 TP53BP1 SCRIB ELOA DDX46 HNRNPA1L2 NIPBL CENPF ATM KIF4A ERCC3 ACTN4 DDX39B MKI67 CDC27 SF3A3 RBBP7 EFTUD2 SNW1 MGA SETD1A MTA2 CORO1C PRR12 AHDC1 CTNNBL1 CHD2 PALM2AKAP2 CBLL1 MIDEAS PRMT1 RING1 RBM22 CDK11A TSLIG3B ANXA2 PDS5B HUWE1 SUPT16H FEN1 EIF4A3 USP48 XRN2 CHD6 MEF2D DDX47 NOL6 RIOX2 HNRNPAB SLTM ESF1 CSE1L NSD3 IK DDB2 NSRP1 BCL9L ZNF217 RNF20 VRK1 HNRNPA0 HNRNPR DDX3Y SNRNP200 NUMA1 HAT1 PUF60 PMS2 PRPF8 GTF3C3 MCM2 CCAR1 PABPN1 ANXA7 PRCC TCF20 SIRT1 MED13 LUC7L3 FUS CUX1 LMNB1 HNRNPA3 ZBTB10 SNRNP70 TOPBP1 HNRNPM IQGAP1 SMARCA4 SRRM1 TRIM28 FUBP1 TEAD4 ZRANB2 MCM5 BAZ1B SFPQ PALLD MORC2 TOX4 SPEN CCNK RBM3 NUSAP1 BOD1L1 ZC3H18 KHDC4 CCAR2 MAP4 CSRP1 RBBP4 SRI TNPO1 SF3A1 ATAD5 UIMC1 CAND1 SRSF9 NUFIP2 SF1 PHF3 POLR1A KIF18B USP9X DLGAP5 SAFB NELFE TMPO RCC2 TLK2 TAGLN2 USP5 PRPF6 UTP20 EEF2 DDX17 PDLIM4 SMTN ADNP LAS1L ANAPC1 HDLBP CD63 TCOF1 SMC3 JMJD1C NAT10 MLH1 TPX2 ACTN1 KPNA2 HNRNPDL ZNF148 DAZAP1 NCOR1 HNRNPLL POLA1 RBM25 CDCA2 RBFOX3 RBBP6 SMCHD1 RFC1 HK1 RTCB RRP1B FBXL18 BUB3 POLDIP3 TJP2 NSD2 CHD1L CSDE1 SMC1A DNAJA1 MCMBP RBM4 TRA2A POLR1G WDR5 NOLC1 RPA1 HNRNPA1 DDB1 CHAMP1 RBMX U2AF2 IFI16 CMTR1 BACH1 CPSF6 PRPF40A PDLIM7 WDR43 SRSF5 RBM27 UBAP2L DDX3X DDX21 SMARCA5 SRSF1 EWSR1 DIS3 UBC CDC5L RNMT SPTY2D1 HNRNPH3 TASOR WBP11 BRD2 RBM39 SUPT5H DHX15 NSUN2 SETD2 NCOR2 CHD7 ZHX2 NUCKS1 SPATS2L PDCD6IP TOP2B KDM1A FUBP3 UBA52 CLASRP INTS1 ZNF143 RUNX1 SRRT CSTF1 KIFC1 RAN CDC73 TOR1AIP1 XRCC6 NUP155 VASP GRWD1 BCLAF1 RACGAP1 UBAP2 MCM4 MDN1 CIT RAVER1 RSBN1L SRSF7 CHD8 TAF15 QSER1 SSRP1 ZFR SMARCC1 YTHDF3 POLR1C TEAD2 ZC3H13 MED12 NFIB PCBP1 SYNCRIP SRRM2 SIN3A RBM19 CSTF3 RBM6 SCAF11 SUPT6H XRCC5 FIP1L1 KHDRBS3 U2SURP DOCK7 WAPL SOX9 CTCF PRPF19 RAD54L2 FBXO22 SRBD1 TOP2A TRIM33 POGZ PSME3 NUP153 SLX4 EIF5B FNBP4 BLM VIRMA RPA2 CTBP2 RBM26 BAZ2A PCF11 KRI1 FHL1 TUBA3E ZC3H11A CIC CSNK2A3 KIF20A KIF2C PRKDC FSCN1 SON
Column: elife-98152-supp6.xlsx-PARP1_interactome-PARP1_interactome

Genes (197): THOC2 HNRNPA1 BUB3 MAP4 MCM3 PRRC2C HNRNPD CAPRIN1 SUPT5H SRSF5 SNRPA KHDRBS1 RBM10 SYNCRIP HNRNPK HNRNPA0 PTBP1 PRRC2A DDX21 SRRT YTHDF3 ANAPC1 HNRNPH3 RBM39 KRI1 SRSF9 GTF3C5 NAT10 VCP EFTUD2 SART1 SF3B1 PPP2R2A ZC3H18 MCM5 EEF2 XRN2 U2SURP HNRNPA2B1 RBMX IQGAP1 TNPO1 POLR1C CPSF1 HUWE1 RFC1 CHD4 NSUN2 ACTN1 SRSF6 DDX17 POLDIP3 HNRNPA3 TMPO GTF3C1 PCBP2 HAT1 SRSF3 ILF2 EIF4A3 EIF5B ADAR SUPT16H RTCB PRPF6 TJP1 SRRM1 HNRNPUL1 RBM26 U2AF2 SF3A3 DDB1 DKC1 RPL11 HNRNPDL RPS3A IK ABCF1 PPM1G HNRNPF WBP11 NPM1 CAND1 GRWD1 NOP2 MAGED2 PES1 POLR1A MATR3 XRCC5 SNRNP70 DDX18 PRMT1 PDCD11 HNRNPU BCLAF1 RPS27A CSNK2A1 MDN1 UBA1 HSPH1 THRAP3 PSPC1 HNRNPM NUCLEOLIN DDX3X GTF2I DHX36 SRRM2 CKAP5 SRSF2 ILF3 XRCC6 UBA52 CPNE3 EIF4G1 PRPF19 PRPF8 SRSF1 TCOF1 MSH6 HNRNPL SMARCA5 TRA2A RCC2 NUFIP2 MYBBP1A SRSF7 PUF60 SMC1A POLR2A NOP58 CSDE1 HTATSF1 LYAR ZC3H11A KPNA2 SF3B3 NUMA1 CTCF RAN USP10 NOLC1 NOP56 SSRP1 SNW1 HNRNPR HNRNPAB CSE1L PPP2R1A ZFR SMARCA4 TRA2B ACTN4 LUC7L3 ALYREF FBL NONO SF3B2 DDX24 RBBP7 SFPQ TRIM28 SMC3 SF3A1 RRP1B CPSF6 CPSF7 ELAVL1 DHX9 ZNF207 DDX47 PDS5B USP7 RBBP4 DEK GTF3C3 DDX1 TSR1 RBM4 SNRNP200 DDX50 PRKDC WDR36 LUC7L2 USP9X DHX15 TBL3 RBM14 FIP1L1 HNRNPH1 SCAF11 CDC5L FXR1 PABPN1 TOP1 DDX5
Column: elife-98152-supp6.xlsx-PARP1_interactome-SERBP1_PARP1_interactors

Genes (120): PPAN DDX21 GTPBP4 BOP1 RRP15 LTV1 RCC2 PWP1 KRI1 PES1 NOP56 FBL CCT2 EEF1G PELP1 DHX37 DDX47 RRP12 HP1BP3 DHX29 WDR36 TBL3 SF3A3 NOP16 EIF2S3 GRSF1 MRM3 TOP1 TCOF1 CDC5L MDN1 PDCD11 SNRPD2 LYAR MRTO4 SRPK1 EXOSC1 RRP1 SART1 EIF2A GNL2 NOC2L HNRNPD SNRNP200 BCAS2 HNRNPU DDX17 NOM1 HNRNPL DDX31 PRPF3 HNRNPC CPSF7 EBNA1BP2 EIF2S2 FARSB NPM1 DDB1 TSR1 EFTUD2 RAN XRN2 DDX3X MYBBP1A DHX30 HNRNPF KRR1 RPF2 LUC7L2 TUFM PNO1 RFC4 DDX5 FTSJ3 DDX41 PHF6 FLNA NAT10 NOP2 NUCLEOLIN DDX18 PLRG1 DDX54 XRCC5 DDX24 DDX27 WDR18 NKRF BYSL RRP1B DKC1 CSNK2A1 PRPF19 NOLC1 DEK DDX1 CSNK1E HNRNPR YTHDF2 DHX8 ACTG1 PRPF8 EIF4A3 WBP11 ILF3 RBBP4 MTREX PRKDC RUVBL1 DHX15 POLR2E POLR1A RRS1 C1QBP RSL1D1 RIOK1 UBA52 BUB3 NOP58 NSUN2
Column: elife-98152-supp6.xlsx-rRNA_Ribo_Bio-rRNA_ribo_bio

Genes (283): LAS1L THYN1 CEBPZ DDB1 NOP58 HNRNPR SRSF3 CCT2 RRN3 NPM1 MRTO4 EXOSC6 UTP20 HNRNPC DDX24 DKC1 CSTF1 LSG1 MRE11 SNU13 NOC4L MROH8 KRR1 NOP53 CSNK1D RPS11 DDX27 EEF1G EXOSC5 SERBP1 ARPC1A POLR1F DDX54 EXOSC1 NSUN2 LTV1 WDR43 FABP5 MDN1 RBM4B FRG1 UTP14C RTCA PRPF8 FTSJ3 BCAS2 BOP1 RRP7A HP1BP3 RING1 UTP15 HNRNPL PINX1 BUB3 NOB1 DYRK1B SETX RPP14 TBL3 NOP14 EIF2S3 XPO1 ABCF2 PA2G4 CDCA8 EBNA1BP2 ILF3 DDX42 WDR46 BLM RNF40 NOC3L PARN CDK9 NUCLEOLIN DUSP11 TSLIG3B TTF1 NOM1 PWP2 KIF2C PNO1 SF3B6 EIF2S2 SDAD1 KRI1 NOC2L EWSR1 MTG2 DDX10 AATF WDR75 LSM6 IMP3 EIF2AK2 EIF4A3 SF3A3 CDKN2A FLNA FEN1 UBE2I VRK1 RTCB TMA16 RBM34 ZCCHC9 STEEP1 NSA2 GSTCD TUFM IMP4 RCC2 DNAJC21 GTPBP4 CPSF7 CCDC59 RIOK3 CCAR1 MPHOSPH10 NOL9 PRDX1 RBIS RRS1 RPSA KRT7 CDC5L ACTG1 SNRPD2 PIN4 TRMT112 NHP2 HNRNPD TGS1 ABT1 NCAPG2 CSNK2A1 HMGN4 RPS3 NOL7 HEATR1 NOL10 HNRNPU EIF5A SRPK1 MBD3 FARSB BMS1 NOP16 DHX37 RSL1D1 RRP9 KRT18 FAM120B NOL6 ZFC3H1 TCOF1 SMC5 FCF1 DDX18 RRP12 RPP38 NAT10 UTP18 NKRF DDX49 BUD23 UTP4 EEF1A2 AFG2A UTP14A CSNK1E SUV39H1 WDR12 MRM2 TLE1 DHX33 UBTF ZNHIT6 BCCIP TSR1 EXOSC7 NPM3 TCERG1 RRP15 CDK7 COIL SRFBP1 DEK POLR1B DDX52 SPTY2D1 XRN2 MAK16 DHX35 RFC4 UTP11 MED21 NGDN RUVBL1 DDX31 RPF1 CBX3 ISG20L2 SIRT7 RBM19 GNL2 SENP3 RPP40 ARPC4 DNTTIP2 DHX8 DDX47 NIFK RRP1 PDCD11 PELP1 RCL1 MYBBP1A CENPB SKIC2 TOP1 EXOSC8 SNRNP200 RBBP4 SUB1 TRMT1L PRKDC GRSF1 NOSIP PRPF3 LUC7L2 PAK1IP1 RFC3 NOP56 FBL MTREX DHX15 MPHOSPH6 EFTUD2 TOPBP1 C18orf21 DDX51 PRPF19 IFI16 PCNA APEX1 SPOUT1 TRMT6 PPAN WDR3 SRSF5 UTP25 UTP6 POLR1A HNRNPF EMG1 SRSF1 POLR2H EXOSC2 KPNA3 PLRG1 NSUN5 ELOA BRIX1 EXOSC10 PPIB DXO DDX5 DDX41 PES1 WDR74 ZNF638 TOP2A DNAJC8 RUVBL2 TSR2 PHF6 ZNF106 RIOX1 POLR2E EEF1A1 ESF1 DDX1
Column: elife-98152-supp6.xlsx-rRNA_Ribo_Bio-Gene_name

Genes (437): NLGN1 CCDC50 PTMA FSD1L E2F7 NPW HNRNPA2B1 CNBP ALKBH5 ANKLE1 COPS3 XRCC5 SOAT1 ANP32A GNL3 NPM3 SARDH PSAT1 CUTC NLRP1 FAM117B PTGES3 NIBAN3 CSRP2 HNRNPK SH2B3 GALNT14 RNPS1 SAMD1 TSR1 WRAP53 ARHGAP4 ADD2 KIF21B ORC1 COLEC10 USP31 UCHL5 CHAC2 PARP1 ODC1 ZMYM4 LECT2 GINS3 GMPS NSMCE4A CBX2 SERPIND1 PUM3 NUP133 PLEKHO1 MRPS15 C1QBP EBF1 PDLIM1 RPL22L1 EYA4 CACYBP LRFN5 UBE2N CCT2 B3GALNT2 PCNP MCMBP DENND6A SENP3 CLMP PHF10 GABRG2 SCLY HOXD13 NOC3L PCOLCE KLHL33 BCAT1 HOXD11 EIF5A PODXL PHF23 USP13 NFATC3 NUP93 GSDME FANCC PACC1 NAA50 HOXA4 YWHAG IGF2BP3 ANKFY1 KIF20B HELLS TERF2 MAGEA12 HOXA10 HOXA2 PHGDH EFCAB3 PNPT1 SF3A3 RBBP8 PRPF8 ZKSCAN2 PAQR9 OLFM3 SSX2IP NAE1 S100PBP KIF14 NUCLEOLIN OSBPL11 WSCD1 CCT4 SMNDC1 ARL5B SFXN1 B4GALNT1 COPS7B PRR3 MSH6 KIF11 CEP170 ATP8A2 SHOX2 SLC25A11 CBX3 IFIT5 HNRNPD SEMA6B FSD1 CERKL CLUH AKR1B1 PGAP4 NRROS LRRC8C TYMS ITPRIPL1 MRPL42 NTN3 PLK1 SH3PXD2B HNRNPL TMEM107 TOP3A EIF3I TRA2B THNSL1 OR10G7 TIMM22 OR6K6 PPM1G TNKS2 RPA1 DMRT2 DHODH CKS1B PDCD11 CIP2A CMTM3 SIX1 SEH1L TDG ASGR2 SNRPA1 PCGF6 THRAP3 UBE2G1 PFN1 BEX3 AGO1 ILF3 USB1 RRP1B HOXD10 PTBP1 CNTNAP1 ELOVL2 KARS1 RSL1D1 TANGO6 RABEP1 PSMB2 CCT8 RPF1 GRK5 CCT3 POLR2C CHUK VPS53 CENPV APOH ILF2 PSMA2 GSR NOLC1 KBTBD2 SF3B3 NCS1 ASGR1 HNRNPA1 WDR43 EIF4A1 DBR1 PRDX3 HMX2 SERBP1 EXOSC5 FAM204A PITPNA U2SURP HAPLN1 SUPT16H DNAJA1 HEATR3 LMNB1 CCDC77 NKD2 GTPBP4 DPY19L1 RBMX GLRX3 AURKB KPNA6 RUVBL1 MRM3 ELAC2 SMC3 TRPA1 MTCL1 NUDT5 GSPT1 NLGN2 PAX2 RCOR2 SCO1 YARS1 CPNE7 FBXO5 PITPNM2 HNRNPR TERT PHC2 GUCA2B DHX36 HOXA9 HEATR1 ZNF618 PELP1 SOBP ZNF286A USP10 ANP32E DLG4 OR4E2 PANK1 KCNH3 CTCF TGFB1 POLR2A ANP32B BUB3 CNOT9 PPP1CC PPP3R1 L3MBTL3 MYBBP1A CEP97 CIAPIN1 VASH2 MED31 NUDT21 WDR82 ZNF124 ABCF2 SCML1 MRPL19 CD96 TFAP4 RNF166 TMPO DENND1A UBE2I ALDH3A2 CCDC181 CCDC28B BRIX1 CPSF6 GEMIN4 PLEKHG5 IL27RA CDC123 METAP2 NUFIP1 USP22 ITGAE DNM1 TMEM39B MEX3A DDX21 NTMT1 PFDN2 RUMY1 HAUS6 PFAS LSM12 SAAL1 HSPD1 NUP88 MPZL1 HTR7 CORO2B DUSP7 TCF3 UCK2 EMC8 GMEB1 NR0B1 DBNDD1 DYRK3 LCN10 HOXA3 YWHAE TPST1 DUSP9 VPREB1 URB2 BAG2 KRTAP17-1 UBQLN1 KHDRBS1 HNRNPC CTU2 WDCP PSMB6 POGLUT2 SLITRK3 ANKRD50 KCTD17 METTL16 FBRSL1 UBE2S COX10 STOML2 MYL6B COA1 EMILIN3 RFK S100A3 OGFOD1 FXR2 USP42 QTRT2 TBC1D24 SHMT1 SNRNP40 TMEM183A NUP188 TAF5 CCNJ GLI2 CAPRIN1 PRDM12 FXN TRMT61B PUS1 HAO1 GKN2 PINX1 HNRNPU PA2G4 RNF138 CSAG1 P2RX5 SKP2 AASS DHX33 TCP1 TEX10 R3HDM1 NRF1 FSCN1 GATAD2B SMARCD1 CCT6A RFWD3 SNRPD1 CBX5 NOB1 CWF19L1 DHX9 ARHGAP19 HOXA5 UTP11 FUBP1 HOXA6 PGD CCDC141 ADO CSNK2A2 RPAIN ELAVL1 AFG2B EMC6 HIP1 DOCK10 FTO ADAM17 EXOSC8 FLT1 ANGEL2 COL27A1 SNRPF SFPQ ARRB2 EXTL3 ZCCHC18 CRK PGF MT1A TAF1A ZC3HC1 RGS16 CAD TRIAP1 UBASH3B GTF3C4 NUP160 PPRC1 ALB CBFB KLB RASIP1 SACS LILRB4 SELENOI BLMH
Column: elife-98152-supp7.xlsx-Olaparib-Unnamed_0

Paper: PMC11820137 (part 6 of 9)
